Paper: PMC8335650
Source: Rummagene, which extracts columns of genes from supplementary tables. Genes are given as human symbols even where the study used another organism, and not in the table's order.

Column: main.nxml--Gene_name; mmc2.docx-0-Gene
Caption: HOXC6, sodium voltage-gated channel β2 subunit (SCN2B), bone morphogenetic protein 7 (BMP7), and HOXC10 (**Table 2**)  Candidate gene information for crested traitsHOXC10HOXC6BMP7BMP2SCN2BEPHA3EPHB1
Genes (7): HOXC6, BMP7, SCN2B, EPHA3, HOXC10, BMP2, EPHB1
